Paper: PMC8393565
Source: Rummagene, which extracts columns of genes from supplementary tables. Genes are given as human symbols even where the study used another organism, and not in the table's order.

Column: genes-12-01286.nxml--Causative_Gene_Chromosomal_Location
Genes (12): NF1, CDKN1B, MEN1, AIP, GPR101, PRKAR1A, RET, GCM2, CDC73, VHL, PTEN, APC
